Paper: PMC9044631 (part 1 of 4)
Gene lists read by software from the paper's tables and supplementary files (Rummagene). Names were converted to human gene symbols, whatever the organism studied; row order is not kept.

Column: mmc7.xlsx-SM_vs_AS-Gene_ID
Caption: (e.g., CD40 for hsa-miR-370-3p and CXCL8 for hsa-miR-302a-3p) through the target gene prediction analysis (**Data S6**)  Data S6. The target genes of identified differentially expressed miRNAs for 11 compared groups, related to Figures 2–5
Genes (1171): KPNA4, PCBD1, BOLA2, ACSL4, FOXJ3, GPR3, COA1, RBMS1, KIAA0408, PARP11, MRPS10, SMARCE1, GRIK3, TMEM161A, AASDH, TRIM36, IGFBP3, MOCS3, SLC12A5, RNF166, MOB3C, MCF2L2, UQCC6, AFG1L, ALDH2, PATJ, MRGPRX2, FAXDC2, ACOXL, CHN1, CRHR1, RTP4, ATP2B1, STXBP4, CGA, TENT4B, CCP110, CCDC24, ALS2CL, CD247, PAM, RIIAD1, HERC4, PRDM2, MTERF2, CCNT2, CATSPERQ, DUSP16, ABHD4, PSMF1, PNPLA5, TMPRSS2, POLR3D, CSN1S1, UQCRFS1, CHMP4C, KCNJ1, TUBB1, KCTD7, PPP1R16B, BRME1, LRRC8C, TC2N, SCYL1, LCMT1, STAMBP, PCBD2, PNP, DNAH7, PNPLA4, DBI, ME2, XPO5, TLCD4-RWDD3, BMPR1A, ACBD6, IL21, KICS2, ALG13, BBS4, DDX20, CYP4A22, ALDH1B1, SLC35A2, LANCL1, MBNL1, C1orf50, FUT9, UGT3A1, TPM3, PSKH1, ITPKC, CDK15, NFATC3, PLA2G2D, MSC, PIK3R1, RAB18, OPRK1, PLGLB1, ACSS1, ETFDH, ZFP90, ARFGAP2, CFAP119, SYVN1, KAT6A, SMARCD3, FNTA, ROPN1, ATXN1L, SMIM35, PPP2R2B, IRF8, SCOC, MASP1, CEP15, TMEM178B, METAP1, TFPI2, KCNMB3, TPST2, TNN, KLK3, NGRN, SPATS1, NETO2, TSTD2, LILRA2, MPIG6B, SCN2A, CYP7B1, FBXL7, ZNRF1, RPL7L1, NR2F2, SNX4, CHRND, SEC22C, DNAAF10, BCL2, S1PR3, USP48, SEPTIN9, KIF1B, BMP1, VTI1A, ZBTB35, LINC02210-CRHR1, ZNF264, CUL2, RNF111, LETM2, ACSF2, APEH, C19orf12, PHGDH, MICAL3, GPATCH2L, BACE2, DOCK4, KBTBD12, MTMR10, DNASE1, AIF1L, EOMES, MAGOHB, SMAD9, NUP54, TRAK1, GPR161, DIRAS2, SLC28A3, NR1D2, F13A1, BCL2L15, C1QTNF9B, USP9X, CUTA, CCDC30, RMND5B, RPRM, SLC33A1, THTPA, ARHGAP6, LOC128125816, TRIM16, EZH1, SLC1A2, TRPM1, ATP12A, RAB2B, FBN1, RELL1, CPM, CMTR1, CLDN15, LONP2, DCAF4L1, NPEPPS, IAH1, FANCA, CTPS1, TIFAB, TSC22D2, LMLN, COPS8, STK38L, NCAPG2, TMEM129, CCDC150, TCF21, CDK4, TUBB8, INHBE, TRIM72, ACACA, KRABD5, DDX25, MTREX, HELQ, ATG9A, FUNDC2, ERP44, LHFPL1, COG8, NDUFV2, C3orf70, DCD, OBP2A, MYPN, ZW10, GRK2, TMED7, RDH16, NF1, TMPRSS4, RBM48, ARID1B, PPP2CA, GATAD2B, BNIP3L, ASPA, INSRR, PRKAA2, PIP4P2, WNT2B, CTNNBIP1, PAX1, CDA, DDI1, RO60, TJAP1, VNN2, TMEM63B, NDUFAF4, KIAA0319, CELF1, GPR82, SHLD1, CD27, GRAP, KLHL15, RHEX, TNKS, KDELR3, WT1, RAB11FIP4, TEK, DLK1, RACGAP1, UCP3, TNFRSF10C, ZNF324, FPR1, TOP2B, FARP2, PET100, OR2T6, FKBP14, CYTL1, RBMY1B, SPIB, QKI, DCLK1, SYNRG, GABRA1, METAP1D, CBLC, TRIM25, GTF3C2, SGCE, C14orf93, GARNL3, DRC1, DPY19L2, SFXN5, CNR2, OSER1, SERINC4, CYP8B1, TRDMT1, SCD5, ASF1B, PTPN4, ST3GAL6, TMOD3, MAPK3, SIM1, GPT2, PDCD2, PIGX, SLC35D4, RANBP17, KLK2, NCAPG, CEP43, FOXL1, MSR1, MBNL3, RIC3, GOLM2, ERI2, HNF4A, RYR3, SRSF7, VWC2, LVRN, RCAN1, HNMT, ATP6V0A2, PPP1R15B, PABPC5, IGFLR1, STON1, NASP, SLC10A3, RAD51AP1, MOB3B, UPK2, ANKRD46, DIABLO, SELENOT, TMEM18, MICB, TMCC2, RUSC1, NREP, LRRC28, VLDLR, PFDN4, DNAAF19, ATXN10, MBTD1, NCK1, EIF5AL1, CALCR, ABCC12, ABI2, COG1, ARMC1, PLA2G4F, TYW5, BDH1, HMGCS2, SLC7A14, MAGI3, RETREG3, TMEM87B, VPS45, SETDB1, NOLC1, CTDNEP1, HPSE2, MMACHC, ACSL6, ISG15, INTS8, ATAD2B, DUSP10, SLC25A13, KCNJ5, FAM180B, ADGRB2, CYTH3, STRN3, PEG10, SFT2D2, NSUN2, WASHC2A, VIM, MSI2, KCNJ3, SAXO1, MYZAP, ATM, LENG8, SKA3, GYPE, UBE3D, IFNA8, VAPA, DCAF13, ABHD10, RBP5, PRELID1, ZNF385C, TRIAP1, PRXL2C, FTO, TACR1, RPS3, GATD3, ASTN1, CCDC69, CCDC88C, LCK, GABRB3, PPP2R5E, BICD1, PABIR2, SNX17, FLII, NR1H4, TMOD2, KCNK3, FUOM, PDP1, C1S, SNURF, ERLIN2, INPP5B, KIAA0930, ATP8B4, COX10, GCLC, ANKRD18A, AADACL2, TNFAIP3, CBFA2T3, CNKSR3, SLC4A8, DDN, RBMY1D, TRIM62, APBB2, KCNE3, DNAJC5G, ATR, ABCC5, PAX5, GZMB, LMO2, COG3, IL22RA2, SLIRP, TEF, KDM6A, ALDH1L1, NOL4, TRPC5, LCMT2, ELOVL3, LARGE1, TNFRSF12A, TMEM234, SLC25A44, DCN, MIPOL1, MBP, PRKD1, SLC25A15, PIGZ, ENTPD5, DRD3, RIMS1, GAB4, GALNT8, EPS15L1, CYP4F2, SLF2, PCSK1, ZEB1, KLF9, STK32A, IRGQ, PLAAT1, WDR5B, ACKR5, CBLN2, LRP10, UGGT1, NOL11, MKNK2, DEPDC5, PAQR3, TMEM119, VTA1, DNAJC22, NRG1, PIP5K1A, H4C15, XYLB, STAT3, AKR7L, NUDT3, TIMP2, LRATD1, TDRKH, CHURC1, PRR23C, SLC6A12, TANGO2, GAD1, ZFPM2, RIN1, MSRB3, METTL15, TIA1, B2M, C6orf120, PATZ1, TAMM41, UGT1A4, BECN1, SLC25A38, GDA, DIO2, LMBR1, SEC31B, MTURN, PSEN2, LYZ, EFTUD2, TECTB, LNPK, LHFPL2, DDX3Y, TMEM71, ACO1, ZKSCAN8, GMFG, CLK4, OPA1, ARSB, MBD6, LY6G5B, RNF2, NR3C2, CD59, TSPYL5, ATP13A3, RORC, MRPS11, RNF185, ELF2, ZNF213, FCRL2, SYNDIG1L, SLC7A6OS, ARHGAP15, TAFAZZIN, PKD2L1, PSAPL1, PCSK7, SEL1L, ABCG5, RPL13A, KCNB1, NEGR1, GAN, TNFRSF1B, RPS19BP1, TNFRSF8, ARF3, ST6GALNAC4, SAP30L, AKAP12, TMEM222, METTL9, DENND5A, TTC27, BCO2, COPZ2, SPATA17, TNFSF13B, OTULINL, TMUB2, NLN, PRRG3, AKR1C2, ANKRD27, HADH, RNF10, ANXA4, KLK12, TNIP2, BIN3, TUT7, TMCC3, AFMID, SMG1, SLC25A19, PCDHGA3, DPY19L3, H4C14, MYB, SEMA4D, FAM171A1, PAQR8, APC, ROBO2, ADPGK, BCCIP, RARB, TRPV4, CYTH2, SLC25A39, SARM1, DUSP28, PIGS, ELP4, CLCF1, KLHDC7A, FGFR1, CAP2, YTHDC2, SIRT5, ACP6, SHANK2, SAMHD1, IRAG2, PVR, ZNF483, TMEM201, CASP2, PYGM, NUP93, ENPP1, P2RX7, ZNF230, ELAC1, SIAE, LMF1, SDSL, CYP27C1, CEP57L1, DGKH, MERTK, LILRB4, ZNF584, THAP8, LILRB3, TGIF2LY, ARFGEF3, CAMK4, BICRAL, HECTD3, KCNK5, ACSF3, SLC7A9, AK2, COLEC12, CAPZA2, CCDC127, SMYD5, DYNC2H1, NFAT5, RPS6KA2, SMDT1, GCOM1, ANO7, KCNMB1, TLE4, AP2B1, ABAT, MCMDC2, TRAPPC11, GLT1D1, ZNF644, NGDN, H2BC7, HARS2, FAM187A, RASIP1, TAF8, KLHL29, TBL2, LYPLA2, PLPP6, RPAIN, RPS2, SCUBE3, FSD1L, SMCO4, ATP5F1D, MPZ, SEMA3A, PITPNB, ZDHHC5, DOLPP1, SLC6A17, SLC48A1, INTS11, RBM14-RBM4, MED13L, APH1B, ASB2, PGAP2, ASCC3, ZNF793, INTS4, ARHGEF28, ARK2C, DCANP1, RNF217, CSE1L, ESRRG, ENOX2, VWA5B1, ALDH7A1, NUDT4, IL33R, SEC22B, CD44, RPAP2, OR11A1, TTC31, ITM2B, ALKBH6, LTA4H, THUMPD1, SUMF2, NET1, FADS1, ZFYVE9, FDFT1, LAIR2, SLC25A12, ARNT, CDH8, G6PC2, KLHL24, KIF22, CCL28, IQCF6, MAP1LC3B, MAGI2, PIP4K2C, AMN1, PEX26, CUL5, YAE1, SLC67A2, TP53, GPX5, CCNJ, SLC13A2, UBE2M, ZNF317, MTMR14, ZNF33B, GEN1, OTOP2, B3GNT8, ELP5, CYP19A1, CLN5, ZNF493, RBMY1A1, ANKFY1, RGS6, DCP1A, MAB21L1, RGS7BP, CBY1, TUBGCP4, ATP8A2, CNBD2, TAF5L, RFX3, TRIM29, CILP, TMC2, RIMKLA, EEF1AKMT2, SLC16A10, IRAK2, SLA, LRRC7, NRXN1, SLC16A2, CHST10, HECW2, BTBD3, PELP1, KDM3A, LONRF2, SLC16A4, SLC6A19, ZNF671, PDF, MDM4, FNDC3A, WSB2, GMEB1, PDZD7, MRS2, CNOT8, NSFL1C, ZC4H2, TRDN, GTF2IRD2B, SLAMF6, TSPAN11, DDAH2, ZNF335, POLDIP3, KIF11, TPPP2, SMAD2, GUCY1B1, TBC1D16, INTS10, UMPS, KLF6, TM4SF20, FBXO47, KLRD1, OR56A1, PLEKHA1, PTPRB, CAGE1, CD22, LCP1, MACF1, PLEKHG3, ATIC, LYNX1, RGPD1, SAMD7, ATXN7L3B, PARP16, CNOT6L, ACACB, ANP32D, MPPED2, FGF11, PPM1K, TSLIG1, DNAJA2, ZNF611, DMKN, GLB1L, SV2B, IL5RA, SRA1, SAG, B3GAT2, LHX5, CYP2C19, RBP1, EIF4B, ATP6V1F, PAQR6, NATD1, CBLB, TRIM56, OR2L3, OR2I1, TDRD5, RC3H2, MYT1L, ATP2B4, NCEH1, GABBR1, SLC7A1, SLC17A1, TBC1D22A, TPCN2, PLEKHF2, SYNDIG1, SRR, LDLR, ITSN2, ITPRIPL2, SLC51A, ZEB2, NDC1, SBSPON, SLC11A1, CCR2, CST5, C12orf60, NOL6, ARHGDIA, PDGFD, GK5, NCDN, NELFA, TRAPPC4, SLC25A47, ATP13A4, PRSS51, GEMIN7, TMEM230, MEI4, SLC6A20, GRAMD2B, ATP9B, MRPL27, SLC35B4, METTL2B, CEP68, SMC3, NADSYN1, XKR8, RAD17, VANGL1, EEF1A1, RAB6B, DPH7, MALT1, CTRL, ARSG, LCA5L, OSGIN1, RPL23A, GATD1, CSMD1, GPD1L, TMCO4, PEF1, WDR17, CDK20, THBS1, CIPC, OR9K2, YAF2, TNPO2, PDE1C, SRD5A2, PTDSS1, SCP2, ANP32A, AGO1, SAE1, TOP6BL, CYP4F22, CBX2, SRSF8, DPP10, HSPB6, DMRT2, SORBS1, LIPG, CHP1, DYM, BCL2L11, DNHD1, ADAM22, ABCB8, SFTPA2, IFNGR2, MUSK, TBC1D20, CD40LG, SLC35G5, PTRHD1, H4C16, RUVBL2, RBMS2, ZNF142, NUMA1, NQO2, BAAT, OR10A3, SMU1, LSM2, DLG5, UBE2G1, TIGAR, BAP1, IKBKB, CDKL2, SUN2, TTC14, CREB3L2, SLC52A1, ADH6, RBMY1E, PIK3CG, CERS5, SGSH, SMIM36, CMTM7, KCTD15, ZNF366, GPM6B, TMEM143, NPFFR1, SACK1A, ACADSB, LPAR4, CUZD1, ABHD11, POGLUT3, SKP1, INPP4B, BTBD8, TRNAU1AP, VPS13B, CNOT9, CXCR5, MAP2K6, RSPO1, GAS2L3, ATF2, IDH3A, ABCA10, TADA2B, GANAB, TRAF6, PROSER2, SHISA4, NICN1, SNCA, UBXN1, MYO5B, TRAPPC6B, MGAT5, ZNF446, CES2, THADA, BROX, KIAA0586, ADGRG3, TSNAXIP1, DDX31, PHYHIP, UST, SEZ6L, APOC2, HTN3, TTC1, ZHX3, TRPM3, GMNC, C1orf226, HPCAL4, ITPRIP, TRMT112, ENSA, CNIH1, ATXN7L1, OSBPL6, TMEM156, RNF39, KLF3, GTF3A, MYO15A, PELI1, PIK3C2G, HILPDA, LRRK1, F8, YWHAE, TLCD4, SLC11A2, DDX46, CLIC1, ADAM17, ZC3H12D, KIAA1549L, DYRK1B, PDIA3, BTG1, ARPP19, SLC2A5, TNFSF12, TULP4, ABCC1, ARHGAP19, SF3B1, SLC25A35, OLR1, ESCO1, PDCD4, ICE2, FXYD5, AP3B2, PSMC1, TCEANC2, TCL1A, PCDHGA11, BLOC1S6, KCNK2, TUFT1, NEK11, SMUG1, KCNK13, RUNDC3B, MPI, MANEAL, ERBB3, CDKN1B, GOSR2, PAPOLG, MAPKBP1, PTPA, NCALD, RASSF9, RBPMS2, DIO1, STON2, DOCK9, MLLT6, LGALS8, TTC22, ABHD1, RECQL5, AGBL1, FAM53C, USP13, ACP3, HR, TBC1D31, FADD, NDE1, CAPN14, ETF1, IFIT5, BMPER, ZNF532, USP49, PDLIM3, ZFAND1, OR10G7, PIAS2, IMMT, AVL9, SGK2, MCCC2, GCSH, USP28, IFI16, TTC6, GID8, FAM237B, GASK1B, MTA2, NME6, APOD, KDM5B, SLC35D1, GPLD1, SLC6A6, USE1, HOMER2, SPATA2L, TRIM68, DLST, XCR1, FAM167A, RUFY4, CNOT7, NCMAP, POU5F1B, NOL8, MAST2, GMIP

Column: mmc7.xlsx-SM_vs_AS-Symbol
Genes (1170): SIM1, TRAPPC4, CSN1S1, ACACB, CYP4A22, ETFDH, ACSL6, PABPC5, NDC1, SLC10A3, ABHD11, COG3, UGT3A1, ARHGAP15, SIAE, ASF1B, MALT1, PEF1, PATJ, TRAPPC11, PAX5, LY6G5B, GARNL3, CBFA2T3, MUSK, TIA1, TC2N, METTL15, DENND5A, ROPN1, MRS2, CEP57L1, RNF185, CSE1L, ZFAND1, SKP1, NICN1, CSMD1, RIMKLA, TNIP2, MBP, ZNF483, SLA, METTL9, BOLA2-SMG1P6, TRIM16, COPS8, FOXJ3, MRPS11, DNHD1, CCDC88C, KICS2, TTC14, GPX5, LMO2, C1orf226, PAM, ATP12A, BCCIP, LNPK, GLB1L, SUN2, INTS10, TRPC5, H4C16, THBS1, ZFPM2, RBPMS2, NCDN, TPST2, OR10G7, TMC2, CUL2, VWA5B1, KLHL29, CDK15, ATXN7L3B, MRPL27, SLC6A6, SMAD2, CNIH1, TTC6, PKD2L1, MEF2B, MRPS10, RFX3, BICD1, ZHX3, TSLIG1, MEI4, MBNL1, ATM, ALDH1B1, DUSP28, ABHD4, MAST2, RNF217, MDM4, CXCR5, TBC1D31, TTC22, ATP2B4, DIO2, CMTM7, RETREG3, PDCD2, DCD, CD59, PSMF1, ST6GALNAC4, NASP, ICE2, SFT2D2, LENG8, ELP5, RPL7L1, BNIP3L, NPFFR1, UST, ITSN2, TNFRSF10C, TIGAR, RCAN1, RIIAD1, CTPS1, IMMT, HILPDA, COG8, TMEM18, DNASE1, LRP10, TMEM143, SLC6A19, NCAPG2, ISG15, PIGZ, SLC25A35, C1QTNF9B, TYW5, ZNF611, GPATCH2L, RANBP17, SLC35D4, COPZ2, CYP27C1, NUP54, AGBL1, FCRL2, SNCA, GASK1B, KLK2, ZNF385C, PLA2G2D, CGA, PNPLA4, LRRC8C, ARHGDIA, ARHGAP6, TMEM129, ZC4H2, MMACHC, PIP4K2C, MAGI2, STAT3, ESRRG, C12orf60, MPI, PSEN2, TNN, IGFLR1, AKR1C2, SLC7A9, POU5F1B, CLN5, PIGX, GABRB3, ATXN1L, ABCG5, DNAJC22, CST5, RMND5B, BICRAL, SRSF8, KIAA0586, KLF9, ANKRD46, EIF5AL1, GOSR2, COLEC12, ATP9B, FPR1, LONRF2, ATXN10, ANP32A, RELL1, TSPAN11, ATP6V0A2, HPSE2, CBLB, ATP8A2, PTDSS1, UPK2, BMP1, FAM187A, DDX31, SLF2, SLC25A19, RAD51AP1, S1PR3, ZNF264, PIAS2, APOD, TTC1, KAT6A, BAAT, HTN3, PRSS51, CUTA, MAPKBP1, TMEM63B, CPM, ANXA4, NELFA, PLEKHA1, ALG13, OSGIN1, RGS7BP, MGAT5, TPM3, ARHGEF28, TNFSF13B, SEL1L, KLHDC7A, RAB11FIP4, SAXO1, TMED7, SPATA2L, ERI2, ACSS1, PRRG3, ABCA10, CNOT8, ARSB, RACGAP1, PIK3CG, EEF1AKMT2, AADACL2, MOB3C, FADS1, XPO5, ACSF2, NEGR1, CIPC, NR1H4, IKBKB, SLC52A1, IRGQ, RUVBL2, GDA, METTL2B, RNF166, BCL2L11, HSPB6, GRK2, GPLD1, KDELR3, TLCD4, DOLPP1, ZEB1, PCSK1, CRHR1, EOMES, MAPK3, PSKH1, TRDN, PET100, AFG1L, TP53, EEF1A1, B3GNT8, FAM167A, SLC7A14, SMIM36, ELOVL3, CALCR, SLC2A5, LRATD1, LCMT1, MBTD1, ATP2B1, ZFYVE9, ARSG, GCSH, NFAT5, LETM2, VNN2, HECW2, AFMID, TRIM36, SDSL, DPH7, ABHD10, NET1, C1S, DCANP1, TMPRSS2, MLLT6, EIF4B, MPPED2, PITPNB, MYO15A, ATXN7L1, RNF39, ASCC3, ATF2, H4C14, ASPA, MSR1, ESCO1, MPZ, ELP4, CHST10, LRRC28, ETF1, NGDN, SPATS1, RBMS1, CTRL, TNPO2, ACADSB, SLC16A10, CCDC150, PLA2G4F, TEF, TAMM41, GUCY1B1, CCP110, CBLN2, RGS6, SYNDIG1, MOCS3, ACP3, ZNF532, PAPOLG, NCEH1, APBB2, CNOT9, SKA3, AMN1, RUNDC3B, BCL2L15, PGAP2, GPD1L, MYT1L, GLT1D1, SMG1, CTDNEP1, ANO7, ENOX2, TLE4, LAIR2, TBC1D22A, TRNAU1AP, RARB, PRDM2, RPAP2, NCALD, NR2F2, DPY19L2, LILRB4, TRDMT1, BIN3, TMEM161A, CYP2C19, ENPP1, HMGCS2, DIRAS2, ABCC1, MICAL3, H4C15, FAM53C, KCTD7, NATD1, F13A1, THTPA, DYRK1B, SLAMF6, SLC16A2, APH1B, MYPN, MTURN, LCK, OR9K2, LSM2, RBM14-RBM4, MBNL3, ALDH2, TBC1D20, CHMP4C, CCDC69, ADH6, TENT4B, SLC48A1, LHX5, CDKL2, SMAD9, KCNJ5, TRIM56, CBY1, MIPOL1, IFI16, FBXO47, NUP93, RGPD1, MAGOHB, GOLM2, STON2, ARFGEF3, ATG9A, RPAIN, ALS2CL, LYNX1, YAE1, RIC3, SEPTIN9, CCL28, SYNDIG1L, FKBP14, DDX46, KCNK5, SMARCD3, HR, ACOXL, RTP4, AK2, NR3C2, NREP, CREB3L2, BOLA2, INSRR, POLR3D, VWC2, GPR82, STON1, ZNF671, CAPN14, COA1, RORC, TSTD2, MYB, GPR161, RBMY1E, ZDHHC5, CD27, PPP1R16B, LCA5L, ERP44, MAP2K6, PLEKHG3, KIAA0408, PARP16, CAMK4, INPP4B, MTA2, ASB2, FGFR1, CYP7B1, CNKSR3, NOLC1, PLEKHF2, CDKN1B, TCEANC2, ABI2, INPP5B, CDH8, DCAF4L1, TMCC3, GPT2, ZNF230, PEX26, TRIM62, KIF11, ZNF446, ABCC12, SCD5, OLR1, RIMS1, PTPRB, RYR3, TUBGCP4, F8, UQCRFS1, SERINC4, RAB18, SEC22B, TACR1, SF3B1, DMKN, IRF8, COX10, PRXL2C, SAMD7, ABCB8, ZNF142, ZNF33B, DDX3Y, GRAMD2B, PLGLB1, SRSF7, TRIM29, CCDC127, ABHD1, CNOT7, ITPRIP, CAP2, PHYHIP, GID8, SMC3, THADA, TGIF2LY, TJAP1, ASTN1, DDN, CCDC24, PFDN4, STK32A, P2RX7, LHFPL2, LIPG, RPL13A, DMRT2, THUMPD1, IQCF6, CHURC1, CYTH3, NSUN2, WDR17, TRIM25, RC3H2, LCMT2, GABBR1, TSPYL5, ZW10, TMOD2, TBC1D16, PCDHGA11, CYP4F2, PYGM, DNAJC5G, KLHL15, CNR2, ACBD6, TIMP2, NOL8, KCNK3, PARP11, YWHAE, PSMC1, CNOT6L, PPP1R15B, AKR7L, SEMA3A, PRKD1, MBD6, CCNJ, RHEX, TBL2, PDZD7, TNFRSF1B, SETDB1, SPATA17, ATAD2B, LRRK1, TLCD4-RWDD3, RASSF9, SLC7A6OS, FNDC3A, CILP, RNF111, PTPN4, GK5, DIO1, TCF21, DYNC2H1, GTF3A, SLC51A, UQCC6, CYTH2, BTBD3, WASHC2A, NRXN1, CUZD1, SLC1A2, HNF4A, OPRK1, TMEM87B, LMLN, DDI1, TMEM156, METAP1D, DNAH7, KCNB1, CFAP119, CCNT2, PRR23C, RAB2B, BRME1, PAQR8, KCNK13, DUSP16, RDH16, CAPZA2, SLC67A2, HPCAL4, PIK3C2G, THAP8, NCK1, HOMER2, TMEM71, ACSF3, KIF1B, MTERF2, LANCL1, PDCD4, TULP4, SLC28A3, AP2B1, SLC13A2, STXBP4, METAP1, RBMY1B, STAMBP, CD22, TRAF6, BAP1, KCTD15, FANCA, NGRN, NCAPG, TTC31, KPNA4, TANGO2, OBP2A, DGKH, SCOC, ALKBH6, CYP8B1, TPCN2, ATP8B4, SLC25A44, TMEM119, SRA1, TRPM3, RNF2, ABCC5, KDM3A, ZNF324, DNAAF10, PDP1, FOXL1, MAP1LC3B, KLF6, DCN, IFNA8, KCNJ1, TUFT1, IDH3A, CMTR1, SRR, TNFRSF12A, VPS13B, GATD3, LONP2, PSAPL1, ARF3, ARID1B, VPS45, ARPP19, MYO5B, TRPM1, RBM48, SAMHD1, PIP4P2, ADAM17, SCYL1, SLC35D1, ARMC1, G6PC2, PRELID1, NDUFV2, ARFGAP2, NME6, TAF8, FUNDC2, TRIM68, NUMA1, NCMAP, ANP32D, TEK, RBMY1A1, GAD1, NQO2, DDX25, GYPE, VTI1A, MRGPRX2, KLF3, TNKS, ALDH7A1, KLK12, IL5RA, WT1, HELQ, ZFP90, INTS11, VTA1, FARP2, POLDIP3, ZC3H12D, SHANK2, ALDH1L1, DCP1A, OR2I1, MED13L, KDM6A, STK38L, MASP1, CCDC30, CEP15, TADA2B, SPIB, TTC27, RPL23A, SMDT1, TMEM222, C14orf93, PCBD1, CBLC, NOL6, UBE2G1, TMPRSS4, ARNT, TECTB, SHISA4, NFATC3, ACP6, TPPP2, TIFAB, PNP, KIF22, FLII, OR2T6, GEN1, SLC25A13, MPIG6B, UCP3, SMU1, ARK2C, SLC25A15, COG1, C3orf70, DOCK9, DEPDC5, GANAB, LTA4H, OSER1, LILRB3, PLPP6, ITPRIPL2, GMNC, LGALS8, MKNK2, ZNF366, NF1, SLC12A5, KCNMB1, BACE2, KIAA1549L, CHP1, SAP30L, MANEAL, SLC17A1, DNAAF19, FUT9, TRPV4, GEMIN7, TNFRSF8, CAGE1, PPP2R2B, MSI2, SBSPON, SLIRP, RNF10, SLC16A4, HADH, GMEB1, SV2B, PELP1, DOCK4, EFTUD2, ITPKC, VAPA, KLHL24, SGK2, ANKFY1, SLC35B4, PIP5K1A, LYZ, SGCE, SFXN5, RPS3, PDGFD, SEC31B, NPEPPS, NOL11, KLRD1, C1orf50, FNTA, CHRND, GRIK3, PABIR2, GCOM1, CEP68, TMEM234, DNAJA2, YTHDC2, IFNGR2, AIF1L, KBTBD12, ELF2, SLC4A8, RPS6KA2, SEMA4D, SMIM35, BTG1, INTS8, EZH1, B3GAT2, CYP4F22, PDF, POGLUT3, ZNF317, PELI1, CBX2, QKI, PROSER2, PATZ1, SLC25A39, DIABLO, RBMY1D, LPAR4, TM4SF20, PHGDH, ATP5F1D, BCL2, AVL9, RPRM, MACF1, MOB3B, PDE1C, SMARCE1, CYP19A1, SLC11A2, GTF3C2, ZBTB35, BMPER, PTRHD1, CTNNBIP1, RO60, NR1D2, MYZAP, FAXDC2, DLG5, ZNF584, ATR, TRMT112, PRKAA2, CLCF1, ZNRF1, LINC02210-CRHR1, PAQR6, KIAA0930, FAM237B, TMCO4, LARGE1, RBMS2, RUSC1, USE1, APEH, SLC35A2, USP48, MERTK, XYLB, GCLC, NADSYN1, UGT1A4, WSB2, MCCC2, DCLK1, B2M, BBS4, C19orf12, RUFY4, PTPA, ACKR5, ENTPD5, AKAP12, SELENOT, TUT7, GZMB, SYNRG, ZNF644, DLST, RBP5, FSD1L, CYTL1, HNMT, TDRD5, UGGT1, SCN2A, ST3GAL6, ROBO2, OTOP2, OR10A3, SLC6A20, TUBB8, TMCC2, DUSP10, CD44, SCP2, FTO, IRAK2, OPA1, TNFSF12, BTBD8, FGF11, BDH1, CEP43, TRAPPC6B, LDLR, BMPR1A, PIGS, PPP2R5E, CD247, IRAG2, IFIT5, SLC6A17, FAM180B, AASDH, ATIC, SNX17, SORBS1, RAD17, ANKRD27, TMEM201, HERC4, VANGL1, VIM, PPM1K, CLIC1, MAGI3, PDIA3, PEG10, HECTD3, IAH1, INHBE, SLC6A12, CDK4, SMCO4, XKR8, EPS15L1, SRD5A2, FBXL7, PIK3R1, MSC, SNURF, TMEM230, GMIP, DPP10, LCP1, CLK4, GAN, LMF1, RIN1, IL22RA2, GMFG, ZNF493, RBP1, MTMR14, DLK1, APOC2, PPP2CA, ITM2B, ELAC1, MCF2L2, ERLIN2, TNFAIP3, PCSK7, ATP13A4, UBE3D, TSNAXIP1, USP9X, SLC7A1, IGFBP3, APC, ACO1, DRC1, MCMDC2, KLK3, RECQL5, ZEB2, ADPGK, LHFPL1, OR11A1, OTULINL, SYVN1, BLOC1S6, SACK1A, NDUFAF4, PVR, RAB6B, IL33R, RPS19BP1, TSC22D2, GABRA1, RSPO1, SNX4, ZKSCAN8, ANKRD18A, DPY19L3, ADGRG3, KIAA0319, TOP6BL, TRIAP1, USP28, STRN3, SIRT5, LVRN, ACSL4, CHN1, SEC22C, PCBD2, GTF2IRD2B, CCR2, VLDLR, YAF2, ZNF213, GATD1, FDFT1, GAS2L3, PNPLA5, ENSA, NRG1, BROX, CELF1, OSBPL6, UBXN1, SHLD1, AP3B2, LILRA2, FUOM, TAF5L, DRD3, GPM6B, INTS4, DYM, TUBB1, SLC25A38, BECN1, MTREX, TMEM178B, MTMR10, UMPS, FBN1, CD40LG, KCNE3, OR2L3, CERS5, OR56A1, SUMF2, PCDHGA3, GALNT8, ACACA, DDX20, FXYD5, BORCS8-MEF2B, TRAK1, PAX1, TRIM72, ADAM22, CDA, MICB, FADD, BCO2, ME2, GPR3, PLAAT1, CASP2, RPS2, LRRC7, ATP6V1F, SAG, SLC11A1, C6orf120, TFPI2, NDE1, IL21, LYPLA2, XCR1, MAB21L1, CNBD2, TOP2B, TMOD3, SGSH, SFTPA2, PDLIM3, KCNJ3, CES2, SMUG1, NLN, ARHGAP19, NETO2, SCUBE3, SEZ6L, LMBR1, DBI, USP49, DDAH2, SLC25A47, ABAT, UBE2M, CUL5, CLDN15, CDK20, GAB4, ZNF335, NEK11, SMYD5, USP13, TMUB2, KCNK2, AGO1, DCAF13, TDRKH, GRAP, HARS2, PAQR3, KRABD5, SLC33A1, MSRB3, ADGRB2, KCNMB3, SARM1, ERBB3, SLC35G5, WDR5B, NUDT4, NSFL1C, GATAD2B, NOL4, KDM5B, SLC25A12, NUDT3, ZNF793, SAE1, ATP13A3, CATSPERQ, RASIP1, FAM171A1, WNT2B

Column: mmc7.xlsx-MD_vs_AS-Gene_ID
Genes (1385): TPD52L2, FLII, KLK2, MAP2K6, CAPZA2, CDK15, SRSF8, CDC27, RNF2, DNASE1, P3H4, CD40LG, RCAN1, DEXI, SLC35D4, INSRR, ACSL6, DDIT4L, OR2A5, ALS2CL, SPATS1, TMCC2, ELP4, LCP1, MRPS10, SF3B4, ESR1, ATG13, IFNGR2, TNIP2, CAMK4, ITSN2, PELP1, ATP8A2, PTRHD1, SHISA9, ARMC1, GCM1, LHFPL1, SYMPK, KRT15, LILRB3, TNS2, SULF2, ATP6V0A2, TEX19, ZNF264, LMO3, TMEM231, RASIP1, C5orf58, LRRK1, ACACB, FCHSD1, ELP5, PHGDH, ZIC4, INTS11, LCK, ICE2, EIF4B, ZMYND10, DGKH, ZDHHC14, MMACHC, SLC25A39, WIZ, SYNDIG1L, INHBE, PCBD2, ABHD10, ARF3, SDSL, SPATA17, TNS3, FYCO1, SETD5, AKR7L, RSPO1, RAB11FIP4, DENND5A, HOMER2, BBS1, DIO2, CBY1, DNAAF10, LITAF, L3MBTL1, TP53, ABI2, SLC25A19, MSC, PDP1, SMYD5, SLC7A1, MKNK2, CBX2, RBM14-RBM4, NSUN2, EOLA1, SRA1, DPH1, APBB2, SACK1A, ATP2B1, KCTD7, TBC1D16, TROAP, RPS6KA2, NEK11, HEATR6, SEMA3A, PLEKHS1, LMLN, DDAH2, BIN3, AP3B2, DDI1, HIRIP3, LRCH4, ADGRG3, SLC6A6, DSE, BBS4, ZNF324, MRPL57, ANKRD11, SLC2A5, TSPYL5, RETREG3, GCSH, RUNDC3B, POFUT1, INO80D, EIF2S1, CLDN7, IRGQ, ACO1, ULK3, FBN1, TP53TG3D, FTO, RAB7A, KIAA1549L, CSN1S1, INCA1, SRR, TIFAB, MPIG6B, NPEPPS, CLCNKA, CBLN2, CEP192, MPI, DLK1, YAE1, BCL2L15, ATR, SLC52A1, LILRA2, CHURC1, PPM1K, RPL7L1, CES2, SEC22B, B2M, OTULINL, PATZ1, CYP27C1, SLC12A4, FOSB, ZNF317, EFTUD2, TUSC2, NRXN1, BOLA2, GBGT1, TRIM29, DPY19L3, MYPN, MARCHF6, IL9R, KLHDC7A, DPP10, TACR1, ABCA10, MBNL3, ANKRD27, AFMID, STAR, NDUFV2, WNT2B, GATD3, WBP1L, GLUL, ANKRD18A, PLPP6, ZNF671, SMIM8, HR, IGF2, CUTA, AP5S1, TAMM41, CLIC1, MALT1, DDN, PSMF1, FNTA, RELA, AP2S1, TTC9, KLHL24, IDH3A, EPS15L1, ARHGEF28, RNF150, MSRB3, KIZ, ATXN10, SAE1, LRRC8B, IFNA8, PTPRH, NR3C2, HADH, RC3H2, AGO4, HNRNPL, FFAR1, RAB6B, ARSB, TRIM72, DPYSL5, PTPN4, OR14I1, MTA2, AHNAK2, VLDLR, CYP26B1, CHP1, CNOT6L, CD44, GARNL3, SLC2A3, CAPN13, SLC13A2, NRG1, RIMBP3C, METTL9, SMARCE1, OR2I1, PLEKHN1, TNPO2, NET1, VAPA, NCAM1, ARSG, SLC33A1, ZACN, LMO4, NEGR1, MCCC2, NUP54, ACSL4, PTPRB, DIRAS2, KCNK13, CCL28, HECTD3, MCF2L2, VNN2, DPYSL4, H4C15, KIF1B, KIF11, ALDH16A1, PPP1R16B, PKD2L1, AKR1C2, ATXN7L3B, SIM1, CEP68, PNPLA5, TTC31, TTYH1, PGAP2, XCR1, ELP3, PDF, CCDC30, RACGAP1, CD59, MED17, FOXL1, PDE1C, VIPR2, SLAMF6, FNDC3A, KLK12, C1orf50, FGF8, KLHL15, PRKAA2, QTGAL, NCALD, ANXA4, ADGRB2, PIK3R1, PPP2R2B, DCP1A, METAP1, CUL2, CALCR, ATP5F1D, FAM171A1, GRHL2, TPPP2, RYR3, SFTPA1, GABRA1, ATP2B4, TRAF6, NUDT16, RNMT, ASPA, RNF4, MACF1, ZNF584, HYCC1, SEL1L, ZHX3, SUN2, SMAD9, POLM, PIGS, BMPER, LRRC8C, ROPN1, H4C16, UBE2F, RPS19BP1, EZH1, RFX3, FSD1L, STON2, CYP4A22, HELQ, UPK2, CYP2C19, TWF2, THADA, GUCY1B1, CSMD1, MOCS3, ZNF335, EIF5AL1, ALDH2, RMND5B, LY6G5B, CCDC127, RUSC1, FUOM, GPRC5A, MAGI2, BRD2, OR2V2, IL33R, PAPOLG, GAN, DUSP3, IQCF6, ACKR5, ZNF142, STK38L, CNOT7, LCMT2, TMEM71, PPM1F, RDH16, ATXN7L1, SYCE2, PLEKHG3, MICAL3, TMEM230, GOLM2, ITM2B, ACSS1, ZDHHC5, APC, GATAD2B, MBD6, CDK20, TRAK1, MFNG, DMAC2, EML5, TMEM63B, GPT2, WAC, NGDN, SIAE, CSE1L, ANAPC1, PAX5, HNF4A, NDUFAF4, ST3GAL6, ERP44, SLC16A2, CR1, SUMF2, CUX1, RBMS1, TTC1, DCLK1, HSPB6, MARK2, DCAF11, IGFLR1, SLC10A3, UST, GABRP, HARS2, C15orf62, OPRK1, CDK4, OR8B3, TRIM56, SYNRG, NR1D2, ZFYVE26, TMEM234, SMIM35, ZNRD2, ELF2, C6orf120, OR3A3, VPS13B, COTL1, RNF217, RBMY1D, SLC6A12, KIAA0586, NR1H4, PLA2G2D, TBL2, ADGRG5, AMN1, INTS4, MTFMT, SMDT1, APH1B, LANCL1, GEN1, MED1, BLOC1S6, SORBS1, SLC71A2, UBN1, LRRC7, DNAJA4, SLC25A15, PNP, ORAI2, ACAD9, THBS1, ATP2B2, NR2F2, PIGX, KIT, ALDH1B1, MEI4, RIC3, FAM167A, CTRL, SLC4A8, NUSAP1, KCTD20, RIMOC1, CASP2, CRHR1, CCDC69, SFXN5, KRABD5, SRSF7, PLEKHF2, GINS3, BACE2, TMEM161A, CHRND, LCA5L, PPP1R3E, PANX1, IL7R, ELOC, SAG, CELF1, KCNK5, AP1S3, KLC1, ACACA, PIP4K2C, SAXO1, FAH, DBNL, CCDC88C, SPIN3, KBTBD4, DMRT2, NFAT5, PIP4P2, MAGI3, ARHGDIA, ARFGEF3, NSFL1C, ABAT, HDAC6, GRHL1, POLDIP3, IL17REL, NOL11, TOP2B, MAB21L1, IFIT1, PRLR, LHFPL2, STRN3, ZNF175, TEF, HES2, SYNPO2, MAPRE2, ATP12A, SPIB, COX10, SLC7A14, HECTD1, PDIA3, ABHD14A-ACY1, SNX4, SCOC, NUP93, AQP8, SLC7A9, ASB2, AK3, BTBD3, C1QTNF9B, KCNE3, IRAK3, KAT6A, GABBR1, EXOC3, ACOXL, TKTL1, PRKAR2A, NLN, CYP7B1, TM7SF2, TMEM214, FAM180B, MLLT6, DDX25, TTC27, GCLC, ABCC5, OSBPL6, SEPHS2, CLSTN3, IMPDH1, DNTTIP1, H2BC15, PCDHB5, EPHB4, LOC728392, TMEM18, SMC3, HTN3, ZBTB35, FAF2, TREM1, PFN1, TIMP2, TUBB8, SLA2, ESRRG, FXYD7, METAP1D, BDH1, OSBPL2, MBTD1, INPP4B, DYM, PIGT, SHANK2, VANGL1, APCDD1, GZMB, ANKRD52, ZNF493, APEH, TIMM17B, TMOD3, UMODL1, STON1, RASSF9, NDUFA12, TRDMT1, TDRKH, BCL2L11, FUNDC2, USP6, MYO15A, UBE2G1, PIGZ, VPS51, SIDT2, TSTD2, ARPP19, ASB6, TIA1, GATD1, TUBA1B, NDC1, AIF1L, TNFRSF11B, SEC31B, TSPAN11, CHMP4C, DIO1, EXOC6, VTI1B, KDM5B, NAPG, GMIP, NKAIN4, TMEM129, TAFAZZIN, FOXJ3, SCYL3, DUSP10, PARP16, PROSER2, CD27, PTK7, TRIM68, LAIR2, ANKFY1, CAMTA1, TPCN2, TULP4, MAPK3, TC2N, ZDHHC8, TOP6BL, CILP, UQCRFS1, ZEB2, KLHL29, REG4, MBNL1, AASDH, MYO5B, NETO2, DMRTC2, ST6GALNAC4, ABCB9, OR2L3, NPFFR1, CLDN15, FAM187A, AADACL2, ISG15, GOLGA1, PEG10, NCAPG, TNXB, PDCD2, LPAR4, COG3, RELL1, SLC25A13, SP3, ZFP90, UBE3D, MTARC1, SEMA4D, MAPKBP1, ZNF33B, SETDB1, VTA1, FUT9, ARHGAP6, MINK1, SF3B1, LMNA, OTOP2, SCN2A, RRP7A, ARK2C, CEP57L1, ATG9A, YTHDC2, YAF2, SELENOI, TMCO4, PCDHGA11, OAS2, TMC2, ALKBH6, NQO2, SLC7A6OS, DDX3Y, TBC1D31, MCU, ACBD6, PSKH1, COX7A2L, ATP6V1B1, CBFA2T3, TMED7, CNOT9, TDRD5, SLC51A, TM4SF20, LSM2, EOMES, VWC2, PRELID1, MCTS1, CUZD1, BCL2L1, FGF11, RPAP2, FAM222A, KLHL3, KDM6A, GDA, ESCO1, TRMT112, SLC25A44, SLC1A2, TSNAXIP1, ZNF793, ALG12, RBMY1A1, CLCN2, ACSF2, PARP11, UGGT1, LMF1, QKI, PCBP4, OR2T6, LCMT1, PRXL2C, SEC22C, HAUS5, TRPM1, EPOP, MIPOL1, LEAP2, CPAMD8, SLC11A2, CYP8B1, RPL13A, NUP107, FXYD5, RPAIN, NCOA5, TMEM87B, KLF6, ME3, SLC66A2, ARID1B, ZNF385C, IKZF1, PELI1, SORBS2, CERS5, ZKSCAN8, RBMY1B, MYT1L, WSB2, TP53TG3, TECTB, HERC4, GASK1B, ANO7, VTI1A, SCUBE3, ZFPM2, ETF1, NAALADL2, ZFYVE9, NCMAP, ALG13, WT1, NREP, P2RX6, TLE4, TRAPPC4, DCAF4L1, AKAP12, NF1, OR10A3, RECQL5, SLC67A2, MUSK, LGALS8, ACSF3, PTCH1, ARPC1B, MCAM, CBLB, BROX, PPP2R5E, TIMM50, MRS2, PLAAT1, ATM, NOLC1, OPA1, ZNF366, PEX26, RIMKLA, LTA4H, APOC2, YWHAE, MBP, TLCD4, PABPC5, F8, IL22RA2, FBXO47, CPSF7, ZNF213, RNF166, UBXN1, B3GAT2, NME6, FPR1, PATJ, P2RX7, SLC6A19, DDX46, TMEM178B, GTF3A, TNFRSF1B, HILPDA, PFAS, ARFGAP2, PET100, UGT1A4, LST1, RO60, MGAT5, TNFRSF8, TP53TG3C, ACTG2, DCANP1, RUVBL1, OR56A1, TEX51, CYTH3, UNK, GALNT8, NOL8, ZNF483, ENTPD5, WDR17, ARF1, SMIM36, RIMS1, TIGAR, SFT2D2, ENPP1, GEMIN7, CC2D2A, ELOVL3, ERC1, GK5, BRME1, PABIR2, ZNF235, USH1G, SMAD2, SLC2A14, DCN, ADPGK, FAM53C, SHISA4, DEGS2, SIRT5, RAD17, RAD51AP1, NDE1, KLF9, PDZD7, ROBO2, LMCD1, DMKN, RBP5, SRD5A2, IGSF6, PCBD1, TRAT1, TRIAP1, HPCAL4, ACER3, SLF2, CCDC182, RASD2, KDELR3, C19orf12, FGD4, ATP1B2, UBE2C, METTL15, ST8SIA4, SYP, SMIM43, PHF12, OR13G1, UQCC6, IMMT, SH3BGRL2, SLC6A20, PRRG3, ZW10, LMO2, UMPS, B3GNT4, MYOZ3, STAMBP, TMEM222, USP48, PHC3, G6PC2, TRPC5, KLRD1, BEAN1, IL27RA, SERINC4, CHN1, COMMD4, OCRL, STXBP4, PXN, NPFFR2, ALDH7A1, CBLC, PLEKHA1, USH2A, KIAA0319L, ZC4H2, MAP4K5, BTG1, BCL2L13, LRRC28, CMTM7, ABCC1, ZNF140, SMAD6, PFKFB1, VPS52, CD247, MMP16, NCEH1, GANAB, TNFRSF6B, PPP1R1C, PRR23C, UGT3A1, GNG4, ADCK5, IKBKB, CTDNEP1, BICD1, CCDC24, DOLPP1, TRIM36, SQSTM1, MINAR2, ZFP36L1, IRAK2, SNAP91, DBI, ZNF230, RUVBL2, ATP9B, METTL2B, ZC3H12D, CCDC150, SGK2, FDFT1, BMP1, RIN1, RFX2, PCSK1, LVRN, THOC3, TMEM208, TADA2B, RBPMS2, MSR1, BNIP3L, IL21, GRK2, ERBB3, OLR1, SLC25A38, CAP2, NOL4, SEPTIN9, MYB, CYP4F22, CDKN1B, NASP, ZNF611, WDR5B, CAPN14, TMUB2, MYZAP, TNFAIP3, RGS7BP, BMP3, PAM, PIP5K1A, TLCD4-RWDD3, SLC35D1, PSMC1, FANCA, PPP2CA, CYTH2, PCSK7, PDLIM3, NRP1, ACP3, STAC2, ADRB3, GPR3, GAD1, USE1, DPH7, SMUG1, ZNF396, CXCR5, TPM3, UCP3, TUT7, FGF17, USP28, KCNB1, C10orf53, PAQR6, LHX5, ATAT1, GLB1L, ADAM17, ST6GAL1, MRPL27, H2BC7, GMFG, TRAPPC2L, ZNF446, PAX1, TMEM14B, CMTR1, COG8, SAP30L, STAT3, SKP1, SARM1, DDX20, ATP13A4, LIMD2, TMPRSS2, IDH3G, CNR2, SLC48A1, PIK3CG, ZFAND1, DNAJC22, SH3GLB2, AGBL1, HLA-DQB1, RABGAP1, LNPK, ATP13A3, ENSA, TFPI2, CHST10, HPSE2, SH2D3C, IRF8, CABP4, IL2RG, TMEM150A, ABCG5, SLFN13, SFTPA2, KIF21B, TCEANC2, TRDN, IFI44L, KICS2, SNURF, GPD1L, CDA, TMEM143, POGLUT3, NGRN, SLC35A2, DYNC2H1, APOL4, DPY19L2, MASP1, ARNT, CCR2, SLC16A4, HECW2, ERLIN2, ATP8B4, MTERF2, KLRG2, THUMPD1, TSC22D2, SLC25A12, MSANTD1, NUDT4, ZNF707, MTUS1, TPST2, XPO5, PSAPL1, RPS3, GRAP, BCL7B, SLC66A1, PVR, OR11A1, DNAH7, GCOM1, ME2, SERPINA7, GPATCH2L, GARS1, SEC24C, KCNK2, PGK1, XKR8, PTPA, INTS10, CCNJ, C1S, CUL5, COG1, FMNL3, RAPGEF3, DNAAF19, H4C14, TEK, SLC16A10, SBSPON, GTF2IRD2B, BCO2, CNOT8, ACER2, KIAA0930, PCDHGA3, KIAA0408, CTPS1, PEF1, RGPD1, COLEC12, BHLHE40, GPR161, ARHGAP15, MIDN, RBM48, RBMS2, INTS8, LRP10, COPA, TGIF2LY, IFIT5, DDX31, MDM4, PEG3, BCL2, MTURN, LLGL2, TTC6, VPS45, ASAP1, TRIM25, THAP8, PLXDC1, SCYL1, PIAS2, FECH, RPRM, LMBR1, TBC1D22A, ANP32D, ANP32A, PPFIA3, CGA, C22orf23, OR7G2, SLC12A5, WASHC2A, SLC25A47, TTC14, MRPS11, PITPNB, NAT14, PRDM2, CLCNKB, ERMP1, ISG20, THTPA, IFI16, SGCA, SNX17, CFAP107, NUMA1, LILRB4, NCDN, GLT1D1, KCNJ1, LDLR, ITGA11, CFB, VSX1, TTC22, LEF1, BRCA1, TBXAS1, KDM3A, SPATA2L, SLC44A5, SYNDIG1, LYPD5, ATAD2B, SLA, PAQR3, RORC, CNBD2, PDCD4, SLC35B4, SORBS3, XYLB, YY1AP1, SMCO4, ITGA3, SLC35G5, ASCC3, KCNJ3, USP13, GPM6B, TNN, RNF10, MED13L, TP53TG3B, ELAC1, IGFBP3, BCCIP, RARB, KBTBD12, CDKL2, ADH6, TAF5L, ATXN1L, LRATD1, SGCE, MARK4, DUSP28, AMD1, SMARCD3, TTC8, PLGLB1, SSR3, FRMD5, CFAP119, FCRL2, CCP110, TRNAU1AP, SLC17A1, RBMY1E, ST3GAL1, LYRM4, CNKSR3, KCNQ2, BTBD8, DCAF13, ASTN1, DOCK4, MTMR14, ITPRIPL2, TMCC3, GRAMD2B, SKA3, CNGA3, FCER2, GPR155, ST18, CTNNBIP1, EPN3, MAFF, MAGOHB, SLC28A3, RPS2, FADS1, RNPS1, CYP19A1, DNHD1, SAMD7, OR9K2, POU5F1B, MMS19, TRAPPC11, OSGIN1, PSEN2, SGCZ, ZC3HAV1, AMBRA1, DLG5, LONP2, RHEX, LAMP5, MICB, RNF222, KIF22, IRF9, SCP2, LMTK3, HEXD, SCARB2, BAAT, ESS2, GMNC, GAS2L3, RPL23A, TUFT1, MTREX, NEK9, FADD, CA7, STK32A, TNFRSF10C, CPM, FKBP14, SEC14L6, GIN1, TRIM62, FAM177A1, DCD, PTDSS1, NADSYN1, NOL12, CREB3L2, NFATC3, EFHC1, C1orf226, IL5RA, RIIAD1, GABRB3, MPZ, PDGFD, ABHD11, SV2B, F2RL3, ITPKC, LINC02210-CRHR1, SHLD1, LIPG, SELENOT, ZEB1, ITPRIP, TJAP1, AGO1, SLC22A6
